Paper: PMC7581448
Gene lists read by software from the paper's tables and supplementary files (Rummagene). Names were converted to human gene symbols, whatever the organism studied; row order is not kept.

Column: SCT3-9-1414-s001.docx-0-Gene_name
Caption: and modified to overexpress P2X7R by gene transfer methods (for additional details, see Appendix **S1**)  Appendix S1: Supporting Information  Click here for additional data file
Genes (36): ACVR1, ACVR2A, ALPL, AMHR2, BGLAP, BMP2, BMP6, BMPR2, CDH11, CHRD, COL5A1, EP300, FGFR1, FN1, GAPDH, GLI2, GLI3, GREM1, HOXA2, ITGA1, ITGA2, LTBP2, NOTCH1, NOTCH2, RBL1, RGMA, RUNX2, SMAD2, SMAD4, SMAD5, SMAD7, SMAD9, SUFU, TGFBR1, TGFBR2, ZEB2
